Source: Rummagene, which extracts columns of genes from supplementary tables. Genes are given as human symbols even where the study used another organism, and not in the table's order.

Genes (46): HSP90AA1, TKT, CAVIN1, ACTB, PFDN5, TUBB4A, NUTF2, EFHD2, NACA, FKBP1A, ANXA7, TUBA1C, SFPQ, VIM, DUT, MYL12A, XRCC5, RPSA, PUDP, HSP90B1, ANXA1, CSTF2T, STMN1, GLRX3, PSMA5, HSPA5, UBE2K, MTPN, HSPA8, KRT1, ACTG1, SRSF1, CLTA, SF3B1, RDX, TUBA4A, HSP90AB1, MYH9, ANXA2, CALR, TPM2, FH, UGDH, ITPA, HADHA, NAP1L4
Column: pone.0133451.s002.xls-ZnSO4-Gene_Official_Symbol
Caption: protein spots, 50 were successfully identified by MS/MS. These proteins are described in supplemental **S1 File**  Differentially expressed proteins identified by MALDI TOF/TOF.Light cyan and light yellow shadows indicate proteins up- and down-regulated after Zn2+ treatment, respectively. The proteins which abundance ratio compared with controls at 9 h was higher than that at 24 h (i.e., Ratio9h > Ratio24h) are in red font, and lower than that at 24 h (i.e., Ratio9h < Ratio24h) are in black font. More protein spots with bigger abundance ratios at 9 h than that at 24 h were identified successfully, which also suggested that this duration of Zn2+ treatment was more advantageous for the observation and analysis of the differentially expressed proteome.(XLS)  Click here for additional data file

Paper: PMC4510299
